Paper: PMC12826644
Source: Rummagene, which extracts columns of genes from supplementary tables. Genes are given as human symbols even where the study used another organism, and not in the table's order.

Column: ASC_59-4_378-388.nxml-Table_2-Gene
Genes (6): MMP9, TIMP2, GAPDH, TNFSF11, MMP2, TNFRSF11B
